Gene lists read by software from the paper's tables and supplementary files (Rummagene). Names were converted to human gene symbols, whatever the organism studied; row order is not kept.

Genes (2104): A1BG AAMDC AARSD1 ABHD14B ABL1 ABO ACAA1 ACADM ACADSB ACAN ACE ACHE ACOT13 ACOX1 ACP1 ACP5 ACP6 ACRBP ACRV1 ACTA2 ACVRL1 ACY1 ACY3 ACYP1 ADA ADA2 ADAM12 ADAM15 ADAM22 ADAM23 ADAM8 ADAM9 ADAMTS1 ADAMTS13 ADAMTS15 ADAMTS16 ADAMTS4 ADAMTS8 ADAMTSL2 ADAMTSL4 ADAMTSL5 ADD1 ADGRB3 ADGRD1 ADGRE1 ADGRE2 ADGRE5 ADGRG1 ADH1B ADH4 ADIPOQ ADM AFAP1 AFM AFP AGER AGR2 AGR3 AGRN AGRP AGT AGXT AHCY AHNAK AHNAK2 AHSG AHSP AIF1 AIF1L AK1 AK2 AKAP12 AKR1B1 AKR1C4 AKR7L AKT3 ALCAM ALDH1A1 ALDH2 ALDH3A1 ALDH5A1 ALPP AMBN AMBP AMFR AMIGO1 AMIGO2 AMN AMOTL2 AMPD3 AMY1A AMY1B AMY1C AMY2A AMY2B ANG ANGPT1 ANGPT2 ANGPTL1 ANGPTL2 ANGPTL3 ANGPTL4 ANGPTL7 ANKMY2 ANKRD54 ANPEP ANXA1 ANXA10 ANXA11 ANXA2 ANXA3 ANXA4 ANXA5 AOC1 AOC3 AP1G2 AP3B1 APBB1IP APCS APEX1 APOA1 APOA2 APOA4 APOBR APOC1 APOD APOE APOF APOH APOL1 APOM APP APPL2 APRT ARB2A AREG ARFIP1 ARG1 ARG2 ARHGAP25 ARHGAP45 ARHGEF10 ARHGEF5 ARL2BP ARSA ARSB ART3 ART5 ASAH1 ASAH2 ASGR1 ASGR2 ASPN ASPSCR1 ASRGL1 ASS1 ATG16L1 ATOX1 ATP1B1 ATP5IF1 ATP6V1G2 ATRAID ATRN ATXN10 ATXN2 ATXN2L ATXN3 AXIN1 AXL AZU1 B3GNT7 B4GALT1 B4GAT1 BACC1 BACH1 BAG3 BAG4 BAG6 BAIAP2 BAMBI BANK1 BAX BCAM BCAN BCAT1 BCHE BCL2 BCL2L1 BCL2L15 BCL7A BCR BDNF BGLAP BID BIN2 BIRC2 BLMH BLNK BLOC1S3 BLVRB BMP10 BMP4 BMP6 BMPER BNIP3L BOC BOLA1 BOLA2 BOLA2B BPIFA2 BPIFB1 BPIFB2 BRAP BRD2 BRSK2 BSG BST1 BST2 BTC BTD BTN1A1 BTN2A1 BTN3A2 C19orf12 C1QA C1QL2 C1QTNF1 C1QTNF5 C1QTNF6 C1QTNF9 C1R C1RL C1S C1orf116 C1orf56 C2 C2CD2L C2orf69 C3 C4BPB C5 C6orf58 C7 C8B C9 CA1 CA11 CA12 CA13 CA14 CA2 CA3 CA4 CA5A CA6 CA9 CACNB3 CACYBP CALB1 CALB2 CALCA CALCB CALCOCO1 CALCOCO2 CAMKK1 CANT1 CAPG CAPN3 CAPS CARHSP1 CASP1 CASP10 CASP3 CASP7 CASP8 CASP9 CAT CBLIF CBLN4 CBS CC2D1A CCDC134 CCDC50 CCDC80 CCL11 CCL13 CCL14 CCL15 CCL16 CCL17 CCL18 CCL19 CCL2 CCL20 CCL21 CCL22 CCL23 CCL24 CCL25 CCL26 CCL27 CCL28 CCL3 CCL4 CCL5 CCL7 CCL8 CCN1 CCN2 CCN3 CCN4 CCN5 CCND2 CCS CD101 CD109 CD14 CD160 CD164 CD164L2 CD177 CD1C CD2 CD200 CD200R1 CD207 CD209 CD22 CD226 CD244 CD248 CD27 CD274 CD276 CD28 CD2AP CD300A CD300C CD300E CD300LF CD300LG CD302 CD33 CD34 CD36 CD38 CD4 CD40 CD46 CD48 CD5 CD55 CD58 CD59 CD5L CD6 CD7 CD70 CD72 CD74 CD79B CD80 CD83 CD84 CD86 CD8A CD93 CDA CDC27 CDC37 CDCP1 CDH1 CDH15 CDH17 CDH2 CDH23 CDH3 CDH5 CDH6 CDHR1 CDHR2 CDHR5 CDK5RAP3 CDKN1A CDKN2D CDNF CDON CDSN CEACAM1 CEACAM16 CEACAM19 CEACAM20 CEACAM21 CEACAM5 CEACAM6 CEACAM8 CEBPB CELA2A CELA3A CELSR2 CEMIP2 CENPF CEP112 CEP152 CEP170 CEP20 CEP43 CEP85 CERT1 CES1 CES2 CES3 CETN3 CFB CFD CFH CFHR2 CFHR4 CFHR5 CFI CGA CGB3 CGB5 CGB8 CGREF1 CHAC2 CHAD CHCHD10 CHCHD6 CHGA CHGB CHI3L1 CHIT1 CHL1 CHLSN CHMP1A CHMP6 CHRDL2 CIAPIN1 CILP CIT CKAP4 CKMT1A CKMT1B CLEC10A CLEC11A CLEC12A CLEC14A CLEC1A CLEC1B CLEC2L CLEC3B CLEC4C CLEC4G CLEC4M CLEC5A CLEC7A CLGN CLIC5 CLIP2 CLMP CLPP CLPS CLSPN CLSTN1 CLSTN2 CLSTN3 CLTA CLU CLUL1 CMC1 CNDP1 CNP CNPY4 CNTN1 CNTN2 CNTN3 CNTN4 CNTN5 CNTNAP2 CNTNAP4 COCH COL15A1 COL18A1 COL1A1 COL24A1 COL28A1 COL2A1 COL3A1 COL4A1 COL5A1 COL6A3 COL9A1 COLEC12 COMMD1 COMP COMT COQ7 CPA1 CPA2 CPA4 CPB1 CPB2 CPE CPM CPOX CPPED1 CPQ CPTP CPVL CPXM1 CPXM2 CR1 CR2 CRACR2A CRADD CREG1 CRELD1 CRELD2 CRH CRHBP CRIM1 CRIP2 CRIPTO CRISP2 CRISP3 CRLF1 CRNN CRTAC1 CRTAM CRYBB1 CRYBB2 CRYGD CRYM CRYZL1 CSF1 CSF1R CSF2 CSF2RB CSF3 CSF3R CSPG4 CST1 CST3 CST5 CST6 CST7 CSTB CTBS CTF1 CTHRC1 CTRB1 CTRC CTRL CTSB CTSC CTSD CTSE CTSF CTSH CTSL CTSO CTSS CTSV CTSZ CWC15 CX3CL1 CXADR CXCL1 CXCL10 CXCL11 CXCL12 CXCL13 CXCL14 CXCL16 CXCL17 CXCL5 CXCL6 CXCL8 CXCL9 CYB5R2 CYTL1 DAB2 DAG1 DAPK2 DAPP1 DARS1 DBH DBI DBN1 DBNL DCBLD2 DCC DCN DCTD DCTPP1 DCXR DDAH1 DDC DDHD2 DDI2 DDR1 DDT DECR1 DEFA1 DEFA1B DEFB103A DEFB103B DEFB104A DEFB104B DEFB4A DEFB4B DFFA DGCR6 DHRS4L2 DKK1 DKK3 DKK4 DKKL1 DLG4 DLK1 DLL1 DMP1 DNAJA4 DNAJB1 DNAJB14 DNAJB6 DNAJC21 DNAJC6 DNAJC9 DNER DNM1 DNMBP DNPEP DNPH1 DOC2B DOK2 DPEP1 DPEP2 DPP10 DPP4 DPP6 DPP7 DPT DPY30 DRAXIN DRC8 DSC2 DSCAM DSG2 DSG3 DSG4 DTD1 DTNB DTX3 DTYMK DUSP13B DUSP29 DXO DYNLT1 EBAG9 EBI3 ECE1 ECHDC3 ECHS1 ECI2 ECM1 EDAR EDDM3B EDF1 EDIL3 EDN1 EFCAB14 EFEMP1 EFHD1 EFNA1 EFNA4 EFNB2 EGF EGFL7 EGFLAM EGFR EGLN1 EHBP1 EHD3 EIF2AK2 EIF2AK3 EIF4G3 EIF5 ELAC1 ELN ELOA ENAH ENDOU ENG ENO1 ENO2 ENO3 ENPEP ENPP2 ENPP5 ENPP6 ENPP7 ENSA ENTPD2 ENTPD5 ENTPD6 ENTR1 EPCAM EPGN EPHA1 EPHA2 EPHA4 EPHB4 EPHB6 EPHX2 EPO EPPK1 EPS8L2 ERBB2 ERBB3 ERBB4 ERC2 EREG ERI1 ERMAP ERN1 ERP29 ERP44 ESAM ESM1 ESYT2 EVI5 EXTL1 EZR F10 F11 F11R F12 F13B F2 F2R F3 F7 FABP1 FABP2 FABP3 FABP4 FABP5 FABP6 FABP9 FADD FAM13A FAM171B FAM20A FAM3B FAM3C FAM3D FAP FARSA FAS FASLG FBLN2 FBN2 FBP1 FCAMR FCAR FCER1A FCER2 FCGR2A FCGR2B FCGR3B FCN1 FCN2 FCRL1 FCRL2 FCRL3 FCRL5 FCRL6 FCRLB FDX1 FES FETUB FGA FGD3 FGF2 FGF21 FGF23 FGF5 FGFBP1 FGFBP2 FGFBP3 FGFR2 FGFR4 FGL1 FGR FHIT FIS1 FKBP1B FKBP4 FKBP5 FKBP7 FKBPL FLRT2 FLT1 FLT3 FLT3LG FLT4 FN1 FNDC1 FNTA FOLH1 FOLR1 FOLR2 FOLR3 FOXJ3 FOXO1 FRZB FSHB FST FSTL1 FSTL3 FTCD FUCA1 FUOM FURIN FUT3 FUT5 FUT8 FXN FXYD5 GAL GALNT10 GALNT2 GALNT3 GALNT5 GALNT7 GART GAS2 GAS6 GASK1A GATD3 GBP1 GBP2 GBP4 GC GCHFR GCLM GCNT1 GDF15 GDNF GFAP GFER GFRA1 GFRA2 GFRA3 GFRAL GGACT GGCT GGH GGT1 GGT5 GHR GHRL GIMAP7 GIMAP8 GIP GIPC2 GIPC3 GIT1 GKN1 GLB1 GLO1 GLRX GLRX5 GLT8D2 GLYR1 GM2A GMFG GMPR GMPR2 GNAS GNLY GNPDA1 GNPDA2 GOLGA3 GOLM2 GORASP2 GOT1 GP1BA GP1BB GP2 GP5 GP6 GPA33 GPC1 GPC5 GPD1 GPHA2 GPI GPIHBP1 GPNMB GPR158 GPR15LG GPR37 GPRC5C GRAP2 GRHPR GRIK2 GRK5 GRN GRP GRPEL1 GSN GSR GSTA1 GSTA3 GSTM4 GSTP1 GSTT2B GUCA2A GUSB GYS1 GZMA GZMB GZMH HADH HAGH HAVCR1 HAVCR2 HBEGF HBQ1 HBZ HCLS1 HDDC2 HDGF HDGFL2 HEBP1 HEG1 HEPACAM2 HEXIM1 HGF HGFAC HIP1 HIP1R HJV HLA-A HLA-DRA HLA-E HMBS HMCN2 HMOX1 HMOX2 HNMT HPCAL1 HPGDS HPSE HRC HRG HS1BP3 HS3ST3B1 HS6ST1 HSBP1 HSD11B1 HSD17B14 HSDL2 HSPA1A HSPA2 HSPB1 HSPB6 HSPG2 HYAL1 HYOU1 ICAM1 ICAM2 ICAM3 ICAM4 ICAM5 ICOSLG ID4 IDI2 IDO1 IDUA IFI30 IFIT3 IFNAR1 IFNG IFNGR1 IFNGR2 IFNL1 IFNLR1 IGDCC4 IGF1R IGF2R IGFBP1 IGFBP2 IGFBP3 IGFBP4 IGFBP6 IGFBP7 IGFBPL1 IGHMBP2 IGSF21 IGSF3 IGSF8 IGSF9 IL10 IL10RA IL10RB IL11 IL12B IL12RB1 IL15RA IL16 IL17C IL17D IL17F IL17RA IL17RB IL18 IL18BP IL18R1 IL19 IL1B IL1R1 IL1R2 IL1RAP IL1RN IL20 IL20RB IL22 IL22RA1 IL27 IL2RA IL31RA IL32 IL33 IL33R IL34 IL36A IL36G IL36R IL4R IL5RA IL6 IL6R IL6ST IL7 IL7R IMMT IMPA1 ING1 INHBB INHBC INPP1 INPP5D INSL3 INSL4 INSL5 INSR IPCEF1 IQGAP2 IRAK4 ISLR2 ISM1 IST1 ITGA11 ITGA2 ITGA5 ITGA6 ITGAL ITGAM ITGAV ITGB2 ITGB5 ITGB6 ITGB7 ITGBL1 ITIH1 ITIH3 ITIH4 ITIH5 ITPA ITPR1 JAM2 JAM3 JPT2 KAZALD1 KCTD5 KDR KEL KHK KIAA0319 KIF1C KIFBP KIR2DL3 KIR2DS4 KIR3DL1 KIR3DL2 KIRREL2 KIT KITLG KLB KLHL41 KLK1 KLK10 KLK11 KLK12 KLK13 KLK14 KLK15 KLK3 KLK4 KLK6 KLK7 KLK8 KLKB1 KLRB1 KLRD1 KLRF1 KLRK1 KRT18 KRT19 KRT5 KYAT1 KYNU LACRT LACTB2 LAG3 LAIR1 LAIR2 LAMA4 LAMB1 LAMP1 LAMP3 LAP3 LAT LAT2 LATS1 LAYN LBP LBR LCAT LCN15 LCN2 LCP1 LDLRAP1 LECT2 LEFTY2 LEP LEPR LGALS1 LGALS3 LGALS3BP LGALS4 LGALS7 LGALS7B LGALS8 LGALS9 LGMN LHB LHPP LIF LIFR LILRA2 LILRA5 LILRA6 LILRB1 LILRB2 LILRB4 LILRB5 LIPF LMNB1 LMNB2 LMOD1 LONP1 LPA LPCAT2 LPL LPO LRCH4 LRG1 LRIG1 LRIG3 LRP1 LRP11 LRPAP1 LRRC25 LRRC37A2 LRRC38 LRRFIP1 LRRN1 LRTM2 LSP1 LTA LTA4H LTB LTBP2 LTBP3 LTBR LUZP2 LXN LY6D LY75 LY9 LY96 LYAR LYPD3 LYPD8 LYSMD3 LYVE1 LYZL2 LZTFL1 M6PR MAD1L1 MAMDC2 MAMDC4 MAN1A2 MAN2B2 MANF MANSC1 MANSC4 MAP2 MAP2K1 MAP2K6 MAP4K5 MAPK13 MAPK9 MAPKAPK2 MAPT MARCO MASP1 MATN2 MATN3 MAVS MAX MB MBL2 MCAM MCEE MCEMP1 MCFD2 MDGA1 MDH1 MDK MECR MEGF10 MEGF11 MEGF9 MELTF MEP1A MEP1B MEPE MERTK MESD MET METAP1D METAP2 MFAP4 MFGE8 MGLL MGMT MIA MICA MICALL2 MICB MIF MILR1 MINDY1 MINK1 MITD1 MLN MME MMP1 MMP10 MMP12 MMP13 MMP3 MMP7 MMP8 MMP9 MMUT MNDA MOCS2 MOG MPHOSPH8 MPI MPO MRC1 MRI1 MRPL28 MSLN MSMB MSR1 MSRA MST1 MSTN MTHFD2 MTHFSD MTIF3 MTR MTSS1 MTSS2 MTUS1 MUC13 MUC16 MUC2 MVK MXRA8 MYBPC2 MYDGF MYO9B MYOC MYOM2 MYOM3 MZB1 NAA80 NAAA NADK NAGA NAGK NAGPA NAMPT NAP1L4 NAPRT NARS1 NBN NCAM1 NCAM2 NCAN NCF2 NCR1 NCR3LG1 NCS1 NECAP2 NECTIN1 NECTIN2 NECTIN4 NEFL NELL1 NELL2 NEO1 NEXN NFASC NFATC1 NFE2 NFIC NFKB1 NFKBIE NFU1 NHERF1 NHERF2 NHLRC3 NID1 NID2 NINJ1 NIT1 NIT2 NME3 NMI NMNAT1 NOMO1 NOS1 NOS2 NOS3 NOTCH1 NOTCH2 NOTCH3 NPC2 NPDC1 NPHS1 NPL NPPB NPPC NPTX1 NPTX2 NPTXR NPY NRCAM NRP1 NRP2 NRTN NSFL1C NT5C NT5C3A NT5E NTF3 NTF4 NTRK2 NTRK3 NUB1 NUCB2 NUDT16 NUDT2 NUDT5 NUMB NXPE4 NXPH3 OBP2B OCLN ODAM OGA OGFR OGN OLFM4 OLR1 OMD OMG OMP OPLAH OPTC ORM1 OSCAR OSM OSMR OSTN OTOA OTUD6B OXCT1 OXT P4HB PACS2 PADI2 PADI4 PAEP PAFAH1B3 PAFAH2 PAG1 PAGR1 PALM PALM2AKAP2 PAM PAMR1 PAPPA PARD3 PARK7 PARP1 PBK PBLD PBXIP1 PCBD1 PCBP2 PCDH1 PCDH12 PCDH17 PCDH7 PCDH9 PCDHB15 PCOLCE PCSK7 PCSK9 PDCD1 PDCD1LG2 PDCD5 PDCD6 PDE5A PDGFA PDGFC PDGFRA PDGFRB PDIA3 PDIA4 PDIA5 PDLIM5 PDLIM7 PDZD2 PDZK1 PEAR1 PEBP1 PECAM1 PECR PENK PEPD PER3 PF4 PFKFB2 PGA4 PGD PGF PGLYRP1 PGLYRP2 PGLYRP4 PHACTR2 PHLDB1 PHYKPL PI16 PI3 PIBF1 PIGR PIK3AP1 PIK3IP1 PIKFYVE PILRA PILRB PINLYP PKD1 PKD2 PKLR PKN3 PLA2G10 PLA2G15 PLA2G1B PLA2G2A PLA2G4A PLA2G7 PLAT PLAU PLAUR PLB1 PLCB2 PLEKHO1 PLG PLIN3 PLPBP PLSCR3 PLTP PLXDC1 PLXDC2 PLXNA4 PLXNB2 PM20D1 PMM2 PMS1 PMVK PNLIPRP1 PNLIPRP2 PNMA1 PNMA2 PODXL PODXL2 POMC PON1 PON2 PON3 POSTN PPCDC PPIE PPIF PPL PPM1F PPME1 PPP1CC PPP1R12A PPP1R14A PPP1R14D PPP1R2 PPP1R9B PPP2R5A PRAP1 PRCP PRDX1 PRDX2 PRDX3 PRDX5 PRDX6 PRELP PRG2 PRG3 PRKAB1 PRKAR2A PRKD2 PRKG1 PRND PROC PROCR PROK1 PROS1 PRR4 PRRT3 PRSS2 PRSS22 PRSS27 PRSS53 PRSS8 PRTFDC1 PRTG PRTN3 PSAP PSAPL1 PSCA PSG1 PSMD5 PSMD9 PSME1 PSME2 PSMG4 PSRC1 PSTPIP2 PTGDS PTGES2 PTGR1 PTH1R PTK7 PTN PTPN6 PTPRB PTPRC PTPRF PTPRH PTPRK PTPRM PTPRN2 PTPRS PTPRZ1 PTS PTX3 PVALB PVR PXDNL PXN PYDC1 PYY PZP QDPR QPCT QSOX1 RAB11FIP3 RAB2B RAB44 RAB6A RABEP1 RABEPK RABGAP1L RAD23B RALB RALY RANBP1 RAPGEF2 RARRES1 RARRES2 RASSF2 RBKS RBM17 RBP1 RBP2 RBP5 RBP7 RBPMS2 RCOR1 RECK REEP4 REG1A REG1B REG3A REG3G REG4 RELT REN REPS1 RET RETN RGCC RGMA RGMB RHOC RIDA RIGI RILP RILPL2 RLN2 RNASE1 RNASE10 RNASE3 RNASE4 RNASE6 RNASEH2A RNASET2 RNF149 RNF43 RNF5 ROBO1 ROBO2 ROBO4 ROR1 RPA2 RPE RPL14 RRM2 RRM2B RSPO1 RSPO3 RTBDN RTN4IP1 RTN4R RWDD1 S100A11 S100A12 S100A13 S100A14 S100A16 S100A3 S100A4 S100P SAA4 SAMD9L SAP18 SAT2 SAXO6 SBSN SCAMP3 SCARA5 SCARB2 SCARF1 SCARF2 SCG2 SCG3 SCGB1A1 SCGB3A1 SCGB3A2 SCGN SCLY SCN4B SCP2 SCPEP1 SCRG1 SCRIB SCRN1 SCT SDC1 SDC4 SDCCAG8 SDHB SDK2 SEC31A SEL1L SELE SELENOP SELL SELP SELPLG SEMA3F SEMA4D SEMA6C SEMA7A SEPTIN3 SEPTIN8 SEPTIN9 SERPINA1 SERPINA11 SERPINA12 SERPINA3 SERPINA4 SERPINA5 SERPINA6 SERPINA9 SERPINB1 SERPINB5 SERPINB6 SERPINB8 SERPINB9 SERPINC1 SERPIND1 SERPINE1 SERPINE2 SERPINF1 SERPINF2 SERPING1 SERPINH1 SERPINI1 SERPINI2 SESTD1 SETMAR SEZ6 SEZ6L SEZ6L2 SF3B4 SFRP1 SFRP4 SFTPA1 SFTPA2 SFTPD SGSH SH2B3 SH3BP1 SH3GLB2 SHBG SHH SHISA5 SHMT1 SHPK SIAE SIGLEC1 SIGLEC10 SIGLEC15 SIGLEC6 SIGLEC7 SIGLEC8 SIGLEC9 SIL1 SIRPA SIRPB1 SIRT2 SIRT5 SKAP1 SLA2 SLAMF1 SLAMF6 SLAMF7 SLAMF8 SLC16A1 SLC1A4 SLC27A4 SLC39A14 SLC39A5 SLC4A1 SLIT2 SLITRK1 SLITRK6 SLMAP SLURP1 SMAD1 SMAD3 SMAD5 SMARCA2 SMOC1 SMOC2 SMPD1 SMPD3 SMPDL3A SMTN SNAP25 SNAP29 SNCA SNCG SNED1 SNX15 SNX18 SNX2 SNX9 SOD1 SOD3 SORBS1 SORCS2 SORD SORT1 SOST SPAG1 SPARC SPARCL1 SPESP1 SPINK1 SPINK2 SPINK4 SPINK5 SPINK6 SPINK8 SPINT1 SPINT2 SPINT3 SPOCK1 SPON1 SPON2 SPP1 SPRED2 SPRING1 SPRR3 SPRY2 SPTLC1 SRP14 SSC4D SSC5D ST13 ST3GAL1 ST6GAL1 ST8SIA1 STAB2 STAM STAMBP STAT2 STC1 STC2 STK4 STX16 STX4 STX7 STX8 STXBP1 SUGP1 SULT1A1 SULT2A1 SUMF1 SUMF2 SUOX SUSD1 SUSD2 SUSD4 SUSD5 SV2A SWAP70 TAB2 TACC3 TACSTD2 TAFA5 TALDO1 TANK TARBP2 TBC1D17 TBC1D23 TBCA TBCB TBCC TCL1A TCN1 TCN2 TCOF1 TCTN3 TDP1 TDRKH TEF TEK TEX101 TF TFF1 TFF2 TFF3 TFPI TFPI2 TFRC TG TGFA TGFB1 TGFB2 TGFBI TGFBR1 TGFBR2 TGFBR3 TGM2 TGOLN2 THBD THBS2 THBS4 THOP1 THPO THSD1 THTPA THY1 TIE1 TIGAR TIGIT TIMD4 TIMM10 TIMP2 TIMP3 TIMP4 TINAGL1 TIPE2 TK1 TLR1 TLR3 TLR4 TMED8 TMEM106A TMEM132A TMEM25 TMPRSS11D TMPRSS15 TMPRSS5 TMSB10 TNC TNF TNFAIP2 TNFAIP8 TNFRSF10A TNFRSF10B TNFRSF10C TNFRSF11A TNFRSF11B TNFRSF12A TNFRSF13B TNFRSF13C TNFRSF14 TNFRSF17 TNFRSF19 TNFRSF1A TNFRSF1B TNFRSF21 TNFRSF4 TNFRSF6B TNFRSF8 TNFRSF9 TNFSF10 TNFSF11 TNFSF12 TNFSF13 TNFSF13B TNFSF14 TNFSF8 TNIP1 TNN TNR TNXB TOP1 TOP2B TOR1AIP1 TP53 TP53I3 TPBGL TPD52L2 TPK1 TPMT TPP1 TPPP3 TPSAB1 TPSD1 TRAF2 TRDMT1 TREH TREM2 TREML2 TRIAP1 TRIM21 TRIM24 TRIM25 TRIM26 TRIM40 TRIM5 TRIM58 TSC22D1 TSPAN1 TSPAN15 TSPAN8 TSPYL1 TST TTF2 TTN TTR TWF2 TXN TXNDC15 TXNDC5 TXNDC9 TXNRD1 TYMP TYRO3 TYRP1 UBAC1 UBE2L6 ULBP2 UMOD UNC5D UNG UPB1 UROD UROS USP28 USP8 UXS1 VAMP5 VAMP8 VASH1 VASN VAT1 VAV3 VCAM1 VCAN VCPKMT VEGFA VEGFB VEGFC VGF VIT VMO1 VNN1 VNN2 VPS37A VPS4B VSIG10 VSIG10L VSIG2 VSIR VSNL1 VSTM1 VSTM2L VTA1 VTCN1 VTI1A VWA1 VWC2 VWC2L VWF WARS1 WASF1 WASF3 WASHC3 WFDC1 WFDC12 WFDC2 WFIKKN1 WFIKKN2 WIF1 WNT9A WWP2 XCL1 XRCC4 YAP1 YES1 YJU2 YOD1 ZBP1 ZBTB16 ZBTB17 ZFYVE19 ZP3 ZPR1
Column: jcav16p3917s1.xlsx-Table_S2-Unnamed_12

Genes (86): ACOT8 ACTA2 ADAM22 ADAMTSL2 ADI1 ADK ADM AGER AIF1 APOE ARHGEF5 ARPC1B ASPRV1 BCL2 BOLA1 BRAP BRD2 BTN1A1 BTN3A1 CD244 CDKN2D CDSN CILP2 CLUL1 CNTN1 CRELD1 CXCL1 DBNL DEFB104A DEFB104B DKKL1 EPHB6 ERP29 ETFA F2 FABP4 FCRL1 FKBPL HAPLN4 HLA-DQA2 HLA-E HSD17B8 HSPA1A HSPA1B HYOU1 IFIT3 IFNGR2 IGFBP1 INSL4 ISOC1 ITGB7 JUND KEL KLB LGALS7 LGALS7B LTBR METAP1D MGP NAPG NFKB1 NOTCH3 PARP1 PPIE PPP1CC PSMB9 QPCT RANBP1 RFK RNF5 RPN1 RSPO3 S100P SCN4B SECTM1 SFTA2 SIGLEC12 SKAP1 ST3GAL1 SUGP1 TAB2 TEX101 TIMM10 TNF TNFRSF14 TRIM26
Column: jcav16p3917s1.xlsx-Table_S3-Table_S3_Results_of_proteome-wide_Mendelian_randomization_identified_proteins_for_hematologic_malignancies

Genes (30): ADAMTSL2 ADI1 ADM BCL2 BRAP BTN3A1 CDKN2D DKKL1 ERP29 FABP4 FKBPL HSD17B8 HSPA1A HYOU1 IGFBP1 JUND KEL LTBR PARP1 PPP1CC QPCT RANBP1 RFK RPN1 RSPO3 ST3GAL1 TAB2 TEX101 TIMM10 TNFRSF14
Column: jcav16p3917s1.xlsx-Table_S4-Unnamed_1

Genes (39): ACTA2 ADM AGER AIF1 APOE BCL2 BRD2 BTN1A1 BTN3A1 CD244 CDSN CILP2 CNTN1 CXCL1 DEFB104A ERP29 ETFA F2 FABP4 FLT4 HLA-DQA2 HLA-E HSD17B8 HSPA1A HSPA1B HYOU1 IFIT3 IFNGR2 IGFBP1 JUND LGALS7 LTBR NFKB1 PARP1 PPIE PSMB9 RFK TAB2 TNF
Column: jcav16p3917s1.xlsx-Table_S5-Table_S5_Results_of_protein-protein_interaction

Genes (31): APOE BCL2 BRD2 BTN3A1 CXCL1 DEFB104B F2 FABP4 HAPLN4 HLA-DQA2 HLA-E HSPA1B HYOU1 IGFBP1 LGALS7 LGALS7B LTBR METAP1D MGP NFKB1 NOTCH3 PARP1 PSMB9 RANBP1 RPN1 S100P SUGP1 TAB2 TNF TNFRSF14 TRIM26
Column: jcav16p3917s1.xlsx-Table_S5-Unnamed_1

Genes (19): ADK ADM AGER APOE BCL2 BRD2 F2 HSPA1A HSPA1B IFNGR2 ITGB7 KLB LTBR NFKB1 NOTCH3 PARP1 QPCT RSPO3 TNF
Column: jcav16p3917s1.xlsx-Table_S7-Table_S7_Results_of_summarizing_protein-disease_pairs_by_Therapeutic_Target_Database

Paper: PMC12491151 (part 2 of 2)
